Gene lists read by software from the paper's tables and supplementary files (Rummagene). Names were converted to human gene symbols, whatever the organism studied; row order is not kept.

Genes (9): DDX28 PIK3R1 MDM2 CHD4 CREBBP RRP1B RUVBL1 PA2G4 RRS1
Column: GHFBB-17-400.nxml-Table_1-Gene

Genes (11): SLC3A2 ATM THBS1 PSAT1 VCL MET TRIB3 PLAUR HSPA8 SLC7A11 SLC7A5
Column: GHFBB-17-400.nxml-Table_2-Gene

Paper: PMC12094513
